Paper: PMC8960288
Gene lists read by software from the paper's tables and supplementary files (Rummagene). Names were converted to human gene symbols, whatever the organism studied; row order is not kept.

Column: main.nxml--Protein
Caption: and found a minimum and a maximum score of 3 and 296.5, respectively (Supplementary **Table 2**)  Eigenvector centrality score of human proteins using GO MF, CC and BP similarity scoresMFAKAP9CDK5RAP2CEP135CEP250CNTRLDDX10NUTF2OS9PCNTPRKACAPRKAR2APRKAR2BRAB1ARAB7ARAB8ARAE1RHOARPL36TUBGCP2TUBGCP3
Genes (20): AKAP9 CDK5RAP2 CEP135 CEP250 CNTRL DDX10 NUTF2 OS9 PCNT PRKACA PRKAR2A PRKAR2B RAB1A RAB7A RAB8A RAE1 RHOA RPL36 TUBGCP2 TUBGCP3

Column: mmc2.xlsx-Sheet1-Protein; mmc1.xlsx-Sheet1-Protein
Caption: Supplementary data 2
Genes (312): AASS AATF ACAD9 ACADM ACE2 ACSL3 ADAMTS1 AGPS AGT AKAP8 AKAP8L AKAP9 ALG11 ALG5 ALG8 ANO6 AP2A2 AP2M1 AP3B1 ARF6 ARL6IP6 ATE1 ATP1B1 ATP5MG ATP6AP1 ATP6V1A BCS1L BRD2 BRD4 CCDC86 CDK5RAP2 CENPF CEP112 CEP135 CEP250 CEP350 CEP68 CHMP2A CHPF CHPF2 CISD3 CIT CLCC1 CLEC4M CNTRL COL6A1 COLGALT1 COMT COQ8B CSDE1 CSNK2A2 CSNK2B CUL2 CWC27 CYB5B CYB5R3 DCAF7 DCTPP1 DDX10 DDX21 DNAJC11 DNAJC19 DNMT1 DPH5 DPP4 DPY19L1 ECSIT EDEM3 EIF4E2 EIF4H ELOB ELOC EMC1 ERC1 ERGIC1 ERLEC1 ERO1B ERP44 ETFA EXOSC2 EXOSC3 EXOSC5 EXOSC8 F2RL1 FAM8A1 FAR2 FASTKD5 FBLN5 FBN1 FBN2 FBXL12 FKBP10 FKBP15 FKBP7 FOXRED2 FYCO1 G3BP1 G3BP2 GCC1 GCC2 GDF15 GFER GGH GIGYF2 GLA GNB1 GNG5 GOLGA2 GOLGA3 GOLGA7 GOLGB1 GORASP1 GPAA1 GPX1 GRIPAP1 GRPEL1 GTF2F2 HDAC2 HEATR3 HECTD1 HMOX1 HOOK1 HS2ST1 HS6ST2 HSBP1 HYOU1 IDE IMPDH2 INHBE INTS4 ITGB1 JAKMIP1 LARP1 LARP4B LARP7 LMAN2 LOX MAP7D1 MARK1 MARK2 MARK3 MAT2B MDN1 MEP1A MEPCE MFGE8 MIB1 MIPOL1 MME MOGS MOV10 MPHOSPH10 MRPS2 MRPS25 MRPS27 MRPS5 MTCH1 MYCBP2 NARS2 NDFIP2 NDUFAF1 NDUFAF2 NDUFB9 NEK9 NEU1 NGDN NGLY1 NHERF1 NIN NINL NLRX1 NOL10 NPC2 NPTX1 NSD2 NUP210 NUP214 NUP54 NUP58 NUP62 NUP88 NUP98 NUTF2 OS9 PABPC1 PABPC4 PCNT PDE4DIP PDZD11 PIGO PIGS PITRM1 PKP2 PLAT PLD3 PLEKHA5 PLOD2 PMPCA PMPCB POLA1 POLA2 POR PPIL3 PPT1 PRCP PRIM1 PRIM2 PRKACA PRKAR2A PRKAR2B PSMD8 PTBP2 PTGES2 PUSL1 QSOX2 RAB10 RAB14 RAB18 RAB1A RAB2A RAB5C RAB7A RAB8A RAE1 RALA RAP1GDS1 RBM28 RBX1 RDX REEP5 REEP6 REN RETREG3 RHOA RIPK1 RNF41 RPL36 RRP9 RTN4 SBNO1 SCAP SCARB1 SCCPDH SDF2 SELENOS SEPSECS SIGMAR1 SIL1 SIRT5 SLC1A7 SLC25A21 SLC27A2 SLC30A6 SLC30A7 SLC30A9 SLC44A2 SLC6A19 SLU7 SNIP1 SPART SRP19 SRP54 SRP72 STC2 STOM STOML2 SUN2 TAPT1 TARS2 TBCA TBK1 TBKBP1 TCF12 THTPA TIMM10 TIMM10B TIMM29 TIMM8B TIMM9 TLE1 TLE3 TLE5 TM2D3 TMED5 TMEM39B TMPRSS2 TOMM70 TOR1A TOR1AIP1 TRIM59 TRMT1 TSLIG3A TUBGCP2 TUBGCP3 TYSND1 UBAP2 UBAP2L UBXN8 UGGT2 UPF1 USP13 USP54 VPS11 VPS39 WASHC4 WFS1 YIF1A ZC3H18 ZDHHC5 ZNF318 ZNF503 ZYG11B

Column: mmc4.xlsx-Sheet1-The_Gene_Ontology_GO_cellular_component_CC_semantic_similarity_of_top_20_genes; mmc5.xlsx-Sheet1-The_Gene_Ontology_GO_biological_process_BP_semantic_similarity_of_top_20_genes; mmc3.xlsx-Sheet1-The_Gene_Ontology_GO_Molecular_Function_MF_semantic_similarity_of_top_20_genes
Caption: Supplementary data 4
Genes (19): AKAP9 CDK5RAP2 CEP135 CEP250 CNTRL DDX10 NUTF2 PCNT PRKACA PRKAR2A PRKAR2B RAB1A RAB7A RAB8A RAE1 RHOA RPL36 TUBGCP2 TUBGCP3

Column: mmc4.xlsx-Sheet1-Unnamed_1; mmc5.xlsx-Sheet1-Unnamed_1; mmc3.xlsx-Sheet1-Unnamed_1
Caption: Supplementary data 4
Genes (19): CDK5RAP2 CEP135 CEP250 CNTRL DDX10 NUTF2 OS9 PCNT PRKACA PRKAR2A PRKAR2B RAB1A RAB7A RAB8A RAE1 RHOA RPL36 TUBGCP2 TUBGCP3
